Gene lists read by software from the paper's tables and supplementary files (Rummagene). Names were converted to human gene symbols, whatever the organism studied; row order is not kept.

Genes (1326): ABCB5, ABCD2, ABCG1, ABCG4, ABI3BP, ACHE, ACKR1, ACP5, ACSL6, ACTC1, ACTG2, ACTN2, ACTN3, ADA2, ADAM11, ADAM28, ADAM33, ADAMTS16, ADAMTS8, ADAP2, ADCY2, ADCY8, ADCYAP1, ADD2, ADGRE1, ADGRE3, ADGRF4, ADGRG3, ADORA1, ADORA3, AEBP1, AFF2, AGPAT4, AGRP, AICDA, AIF1, AIRE, AK5, AKNAD1, AKR1B1, ALAS2, ALDH1A2, ALK, ALKAL1, ALKAL2, ALOX15B, ALOX5, ALOX5AP, ALPG, ALPI, AMBN, AMPD1, AMPH, ANGPT4, ANK2, ANKRD34B, ANKRD34C, ANKRD35, ANKRD66, ANO2, ANTXR1, ANXA1, AOC1, APCDD1L, APELA, APOA4, APOBEC3G, APOBEC3H, APOD, APOE, AQP5, AQP8, ARC, ARHGAP15, ARHGAP24, ARHGAP25, ARHGAP28, ARHGAP30, ARHGAP9, ARHGDIG, ARHGEF6, ARL4C, ARRB2, ARRDC5, ASAH1, ASB2, ASB4, ASIP, ATG9B, ATP10B, ATP1A2, ATP6V0D2, ATP6V1B1, ATP6V1B2, B3GALNT1, B3GALT2, B3GALT5, BANK1, BARX2, BASP1, BATF, BCL2A1, BCL2L10, BDKRB1, BEAN1, BEND5, BEND6, BEX2, BEX4, BHLHE22, BHLHE41, BIN2, BLVRA, BMP3, BNC1, BNC2, BNIP5, BOC, BTC, BTK, C10orf67, C11orf21, C11orf96, C16orf54, C16orf89, C19orf84, C1QA, C1QB, C1QC, C1QTNF7, C1orf116, C1orf162, C20orf204, C3AR1, C5AR1, C5AR2, C5orf58, C7, C8orf34, CA1, CACNA1G, CACNA2D3, CACNG4, CADM3, CALB1, CAMK1G, CAMKV, CAMP, CAPG, CAPN11, CAPN3, CARD16, CASQ1, CASQ2, CASS4, CATIP, CATSPER2, CAV1, CBLN1, CBY2, CCDC175, CCDC181, CCDC183, CCDC42, CCDC85A, CCDC88A, CCL11, CCL13, CCL14, CCL18, CCL2, CCL22, CCL23, CCL3, CCL3L3, CCL4, CCL5, CCN1, CCN2, CCN5, CCN6, CCNP, CCR1, CCR2, CCR5, CD180, CD1B, CD1C, CD1E, CD2, CD200R1, CD209, CD22, CD244, CD27, CD28, CD300A, CD300C, CD300E, CD300LF, CD300LG, CD33, CD37, CD3D, CD3E, CD48, CD52, CD53, CD68, CD69, CD70, CD74, CD79A, CD79B, CD83, CD86, CD96, CDC25C, CDH17, CDH7, CDHR1, CDHR2, CDK15, CDX2, CEACAM21, CEACAM3, CEACAM5, CEBPE, CELF3, CELSR3, CERS1, CFAP263, CFAP65, CFD, CFTR, CH25H, CHI3L2, CHIT1, CHL1, CHMP4C, CHN1, CHRDL1, CHRNA1, CHST11, CIBAR2, CIITA, CILP2, CKMT1A, CLDN3, CLDN4, CLDN8, CLDN9, CLEC10A, CLEC12A, CLEC2B, CLEC4A, CLEC4C, CLEC4E, CLEC5A, CLEC7A, CLEC9A, CLIC2, CLIC5, CLIP4, CLMP, CLSTN2, CLXN, CMKLR1, CMKLR2, CMTM2, CMTM3, CMTM5, CNIH3, CNN1, CNR1, CNR2, CNRIP1, CNTN1, CNTNAP3, COL11A1, COL14A1, COL21A1, COL24A1, COL2A1, COL3A1, COL4A5, COL4A6, COL6A1, COL6A2, COL8A2, COLEC12, COPZ2, CORIN, COX4I2, CPA1, CPA3, CPEB1, CPM, CPNE6, CPVL, CPXM1, CPZ, CR2, CRISPLD1, CRISPLD2, CROCC2, CRTAC1, CRTAM, CRYBB1, CSF2RB, CSF3, CSF3R, CSPG5, CSRNP3, CST1, CST4, CST7, CSTA, CTLA4, CTSD, CTSE, CTSK, CTSL, CTSZ, CXADR, CXCL5, CXCL8, CXCR1, CXCR2, CXCR4, CXCR5, CXCR6, CYBB, CYBRD1, CYP24A1, CYP2S1, CYP2W1, CYP4F8, CYRIA, CYSLTR1, CYTH4, CYTIP, CYTL1, DCHS2, DCN, DCSTAMP, DCT, DES, DEUP1, DHDH, DHH, DIRAS1, DKK4, DLG2, DLX1, DLX3, DLX5, DMRTC1, DNAAF1, DNAAF9, DNAJC5B, DNASE2B, DOCK2, DOCK8, DOK2, DOK3, DOK5, DOK7, DPEP2, DPT, DPY19L2, DQX1, DRC11, DRC3, DRD2, DUSP1, DUSP26, DYNLT5, EBF1, EBF2, EBF3, ECRG4, EDN1, EGF, EGFL6, ELN, EMCN, EMP3, ENOX1, EOMES, EPB41L3, EPHX4, EPPK1, EPS8L3, EPYC, ERBB3, EREG, ERICH4, ERMN, ERVW-1, ESRP1, ETV1, EVI2A, EVI2B, EVPL, EVX1, EXTL1, EYA2, FABP4, FABP6, FAM124A, FAM133A, FAM167A, FAM171B, FAM180A, FAM180B, FAM78A, FASLG, FAT3, FBLN1, FBLN5, FBLN7, FBXW10, FCER1A, FCER1G, FCER2, FCGBP, FCGR1A, FCGR2A, FCGR2B, FCMR, FCN1, FCRL1, FCRL2, FCRL3, FCRL6, FCRLA, FER1L6, FERMT1, FFAR1, FFAR2, FGF10, FGF20, FGF9, FGFR1, FGR, FHDC1, FHL5, FLI1, FMNL1, FOLR2, FOXD2, FOXD3, FOXD4L5, FOXE3, FOXG1, FOXP3, FOXQ1, FPR1, FPR2, FPR3, FRMD1, FRMPD1, FRZB, FSHR, FSTL4, FTL, FUT3, FUT6, FXYD3, FXYD6, FYB1, GAB3, GABRB1, GABRE, GABRG1, GAL3ST2, GALNT14, GALNT17, GALNTL6, GAPT, GAS1, GAS7, GASK1B, GATA1, GATA2, GBP5, GBX2, GCSAML, GDPD5, GFI1B, GFPT2, GGT6, GGTA1, GJA5, GJC3, GLB1L2, GLI3, GLIPR1, GLIPR2, GLP2R, GLRB, GLT8D2, GM2A, GMFG, GNB4, GNG4, GNGT2, GNLY, GOLGA6L2, GPAT2, GPC6, GPNMB, GPR171, GPR174, GPR183, GPR27, GPR34, GPR65, GPR68, GPR85, GPSM2, GRAMD1B, GRAP2, GREM1, GRID2IP, GRIK2, GRIK5, GRM4, GSDME, GSTM5, GUCY2C, GYPC, GZMA, GZMH, GZMK, GZMM, HAND1, HAPLN1, HAS1, HAVCR2, HBA1, HBA2, HBB, HBD, HCAR2, HCAR3, HCK, HCST, HDC, HEATR9, HECW1, HEPHL1, HIGD1B, HK3, HLA-DMA, HLA-DMB, HLA-DOA, HLA-DOB, HLA-DPA1, HLA-DPB1, HLA-DQA1, HLA-DQB1, HLA-DRA, HLA-DRB1, HLA-DRB5, HLA-G, HNF4A, HOXB8, HOXB9, HOXD1, HPCAL4, HPDL, HPGDS, HPSE, HRC, HRH2, HRH4, HS3ST2, HS6ST3, HSD17B14, HSPB6, HTR1B, HTR1F, HTR2A, HTR2B, HTRA4, HVCN1, IBSP, IFI30, IGF2, IGFL2, IGFL4, IGL, IGSF6, IGSF9B, IHH, IKZF1, IKZF3, IL10, IL10RA, IL12B, IL13, IL16, IL1B, IL22RA1, IL24, IL5, IL5RA, IL6, INSC, INSL5, INSYN1, INSYN2B, IP6K3, IQANK1, IQSEC3, IRAG2, IRX6, ISX, ITGA2B, ITGAD, ITGAL, ITGAM, ITGAX, ITGB2, ITGBL1, ITK, ITLN1, ITM2A, JAKMIP1, JAM2, JAML, JCHAIN, JPH2, KANK4, KBTBD12, KCNA1, KCNA3, KCNA5, KCNC2, KCND2, KCNH8, KCNJ15, KCNJ3, KCNJ5, KCNJ6, KCNK3, KCNK5, KCNK9, KCNMA1, KCNMB1, KCNQ5, KCTD12, KHDRBS2, KLF5, KLF8, KLHDC8B, KLHL14, KLHL32, KLHL6, KLK1, KLK15, KLK4, KLRB1, KLRC2, KLRC3, KLRC4, KLRC4-KLRK1, KLRD1, KLRG1, KLRK1, KRT14, KRT36, KRT5, KRT79, KRTAP5-4, LAIR1, LAMP5, LAPTM5, LAT2, LCN10, LCN15, LCP1, LCP2, LDB3, LDHC, LDOC1, LEF1, LENEP, LGALS1, LGALS12, LGALS9B, LGALS9C, LGR5, LHX6, LILRA1, LILRA2, LILRA4, LILRA6, LILRB1, LILRB4, LIPA, LIPH, LIX1, LMO3, LMOD1, LMX1B, LOXHD1, LPAR1, LPL, LPXN, LRATD1, LRCH2, LRFN1, LRFN5, LRIT2, LRRC14B, LRRC15, LRRC25, LRRC63, LRRC75A, LRRD1, LRRN4CL, LSAMP, LSP1, LST1, LTC4S, LUM, LY6D, LY6G6D, LY86, LY9, LY96, LYL1, LYZ, M1AP, MAB21L3, MAEL, MAF, MAFB, MAMDC2, MANSC4, MAP4K1, MAP7D2, MAPK4, MARCO, MAST1, MATK, MATN3, MCEMP1, MCF2, MCOLN1, MCOLN3, MCTP1, MEDAG, MEIKIN, MEOX1, MEOX2, METTL27, METTL9, MFAP4, MFAP5, MGARP, MILR1, MITF, MIXL1, MKX, MLC1, MMP12, MMP16, MMP19, MMP2, MMP8, MMRN1, MNDA, MPEG1, MRC1, MS4A1, MS4A14, MS4A2, MS4A4A, MS4A6A, MS4A7, MSR1, MUC12, MUC13, MUC17, MUC20, MUC4, MUSTN1, MXRA5, MYADML2, MYB, MYBPC1, MYEOV, MYH4, MYH7B, MYO1F, MYO1G, MYO5A, MYOT, MYOZ2, MZB1, NALF1, NAT16, NAV3, NCF1, NCF2, NCF4, NCKAP1L, NCOR2, NCR3, NEB, NEBL, NEGR1, NELL2, NETO1, NEUROD1, NEXMIF, NFAM1, NFATC1, NHSL2, NKG7, NKPD1, NKX3-2, NLGN1, NLRC4, NLRP12, NLRP2, NLRP4, NLRP7, NMUR2, NOG, NOS1, NOX1, NPAS3, NPC2, NPIPA8, NPL, NPTX2, NR4A3, NRCAM, NRK, NRROS, NRXN1, NSG2, NTRK1, NTRK2, NTRK3, NTSR1, NUP62CL, NUPR2, NXPE2, NXPE4, NXPH4, NYAP2, ODAD2, ODAM, OGFRL1, OGN, OLIG1, OLR1, OMD, OPRD1, OPRK1, ORC6, OSBPL6, OSCAR, OSM, OSR1, OTOA, OVCH1, OVOL1, P2RX1, P2RX7, P2RY10, P2RY12, P2RY13, P2RY14, PADI4, PARP15, PARVG, PAX5, PCDH10, PCDH7, PCDHB7, PCDHGA1, PCLAF, PCOLCE, PCSK1N, PDC, PDCD1, PDE10A, PDE1B, PDE6G, PDGFRL, PDIA2, PDPN, PEBP4, PECAM1, PERP, PGAM2, PHACTR1, PHACTR3, PI16, PIANP, PIK3CD, PIK3CG, PIK3R5, PIK3R6, PILRA, PKD2L1, PKP1, PLA2G2D, PLA2G4A, PLA2G7, PLAAT1, PLAAT5, PLAC1, PLAU, PLAUR, PLCB4, PLD3, PLEK, PLEKHB1, PLEKHG4, PLEKHG6, PLEKHG7, PLEKHO1, PLN, PLPP4, PLPP7, PLPPR4, PLXDC2, PMP22, PNMA5, PNOC, PODNL1, POU2AF1, POU3F1, POU5F1B, PPARGC1A, PPEF1, PPFIA2, PPP2R2B, PPP2R2C, PRAM1, PRCD, PRDM13, PRDX5, PREX2, PRF1, PRG2, PRICKLE1, PRIMA1, PRKAR2B, PRKCB, PRKCG, PRND, PROK2, PROM1, PRPH, PRR15, PRR15L, PRRX1, PRRX2, PRSS12, PRSS2, PRSS41, PRSS51, PRSS8, PSAP, PSCA, PSORS1C1, PSTPIP1, PTAFR, PTCRA, PTGDS, PTGER2, PTGER3, PTGES3L, PTGES3L-AARSD1, PTGS1, PTGS2, PTK6, PTPN22, PTPRC, PTPRCAP, PTPRR, PTX3, PURG, PYGB, PYHIN1, RAB31, RAB3B, RAB3C, RAB42, RAB44, RAB7B, RAC2, RARRES1, RASAL1, RASAL3, RASGRP4, RASSF2, RASSF5, RASSF8, RBFOX1, RCVRN, REEP1, REG4, RENBP, RERGL, RET, RETN, RGS1, RGS10, RGS13, RGS18, RGS2, RHEX, RHOH, RIPOR2, RIPPLY3, RNASE1, RNASE2, RNASE6, RNF150, RNF17, RNF223, RNF225, ROBO2, ROR1, RORB, RP1, RPH3A, RRAGD, RSPO1, RSPO2, RSPO3, RTL1, RTL5, RXFP4, RYR1, S100A8, S100A9, S100P, S100Z, S1PR4, SAA2, SACK1A, SAMD3, SAMSN1, SASH3, SATB2, SBSPON, SCARA3, SCARA5, SCIMP, SCN10A, SCN11A, SCN1B, SCN2A, SCN2B, SCN4B, SCNN1B, SCPEP1, SCRG1, SCRT1, SCUBE2, SCX, SDK1, SELE, SELL, SELP, SELPLG, SEMA3D, SERPINA9, SERTAD4, SEZ6, SEZ6L, SFRP1, SFRP2, SFRP4, SFTA2, SGCD, SGCG, SGK1, SH2D1A, SH2D1B, SH3BP5, SH3TC2, SHC4, SHISA9, SHISAL1, SIAH3, SIGLEC1, SIGLEC16, SIGLEC5, SIGLEC6, SIGLEC7, SIGLEC8, SIGLEC9, SIRPB1, SIRPD, SIRPG, SIX1, SIX4, SLA, SLAMF1, SLAMF7, SLC11A1, SLC14A1, SLC15A3, SLC16A10, SLC16A6, SLC18A2, SLC1A3, SLC26A9, SLC28A3, SLC29A3, SLC2A12, SLC31A2, SLC37A2, SLC38A6, SLC39A2, SLC39A4, SLC44A5, SLC46A2, SLC4A10, SLC60A1, SLC6A4, SLC7A7, SLCO1C1, SLCO2A1, SLCO4A1, SLFN14, SLIT3, SLITRK5, SLITRK6, SMIM35, SMPDL3B, SMPX, SMYD1, SNAI3, SNAP91, SNCA, SNCG, SOWAHA, SOWAHD, SOX14, SOX2, SOX9, SP140, SP7, SPAG1, SPARCL1, SPART, SPATA25, SPDEF, SPEG, SPI1, SPINK4, SPIRE2, SPN, SPOCD1, SPOCK1, SPON1, SPTSSB, SRGN, SST, SSTR3, SSTR5, ST3GAL5, ST6GALNAC5, ST8SIA4, STAC, STAG3, STAP1, STOX1, STX11, SUSD5, SV2C, SYNDIG1, SYNPO2, TACR1, TAGAP, TASL, TBC1D10C, TBC1D3G, TBX21, TCEAL2, TCERG1L, TCF23, TCN1, TCN2, TENM3, TENM4, TENT5B, TESPA1, TFEC, TFF1, THBD, THBS4, THEMIS, THEMIS2, TIGAR, TIGIT, TIMP2, TIMP3, TIPE2, TLL1, TLR7, TLR8, TLX1, TM6SF1, TMEM100, TMEM108, TMEM130, TMEM156, TMEM158, TMEM171, TMEM213, TMEM229A, TMEM236, TMEM255A, TMEM273, TMEM278, TMEM52B, TMEM71, TMEM86A, TNFAIP2, TNFAIP6, TNFRSF13B, TNFRSF17, TNFRSF19, TNFSF12, TNFSF8, TNIP3, TNNC2, TNNI2, TNNT3, TOGARAM2, TOX, TOX3, TPSAB1, TPSB2, TPSD1, TPSG1, TRAF3IP3, TRAT1, TREM1, TREM2, TREML1, TREML4, TRIM31, TRIM61, TRIM63, TRIM72, TRPA1, TRPC6, TRPM3, TRPM6, TRPS1, TSPAN10, TSPAN32, TSPAN4, TSPAN8, TSPEAR, TTBK1, TTC29, TUB, TUBB4A, TWIST1, TWIST2, TXLNB, TYROBP, UCHL1, URAD, USP51, UST, UTF1, VAV1, VCAM1, VEGFD, VGLL3, VIM, VIT, VMO1, VRTN, VSIG1, VSIG4, VSTM1, VSTM5, VWA5B1, VWF, WAS, WDFY4, WDR49, WFDC10B, WFDC2, WFIKKN1, WIPF1, WNT11, WNT16, WNT7B, WSCD2, XG, XIRP1, XKR3, YPEL4, ZAR1, ZC3H11B, ZDHHC15, ZEB2, ZFP42, ZFP57, ZIC2, ZNF385A, ZNF385D, ZNF521, ZNF648, ZNF683, ZNF804A, ZSWIM5
Column: Table_2.xls-S9-Table_S9_AUCs_of_logistic_regression_models_for_predicting_HGP_type_based_on_single_gene_and_1023_combinations_of_10_selected_genes
Caption: liver metastatic lesions was performed (|LogFC| > 1, false discover rate (FDR) < 0·05; **Table S2**  Click here for additional data file

Genes (7): EFEMP1, EPHA3, INPP5F, LOXL4, LUM, MOXD1, NALCN
Column: Table_2.xls-S15-Unnamed_7
Caption: liver metastatic lesions was performed (|LogFC| > 1, false discover rate (FDR) < 0·05; **Table S2**  Click here for additional data file

Paper: PMC9800416
